Paper: PMC7019316
Gene lists read by software from the paper's tables and supplementary files (Rummagene). Names were converted to human gene symbols, whatever the organism studied; row order is not kept.

Column: jcm-09-00047.nxml--Symbol
Caption: experiments were performed in QIAGEN laboratories and the genes examined can be found in **Table 1**  List of genes examined by the osteogenic RT2 Profiler PCR ArrayACVR1AHSGALPLANXA5BGLAPBGNBMP1BMP2BMP3BMP4BMP5BMP6BMP7BMPR1ABMPR1BBMPR2CALCRCD36CDH11CHRDCOL10A1COL14A1COL15A1COL1A1COL1A2COL2A1COL3A1COL5A1COMPCSF1CSF2CSF3CTSKDLX5EGFEGFRFGF1FGF2FGFR1FGFR2FLT1FN1GDF10GLI1ICAM1IGF1IGF1RIGF2IHHITGA1ITGA2ITGA3ITGAMITGB1MMP10MMP2MMP8MMP9NFKB1NOGPDGFAPHEXRUNX2SERPINH1SMAD1SMAD2SMAD3SMAD4SMAD5SOX9SP7SPP1TGFB1TGFB2TGFB3TGFBR1TGFBR2TNFTNFSF11TWIST1VCAM1VDRVEGFAVEGFBACTBB2MGAPDHHPRT1RPLP0
Genes (89): EGF ANXA5 GLI1 RUNX2 COL5A1 IHH ACTB CHRD SMAD1 IGF1 BMP4 BMP3 IGF2 COL14A1 CALCR BGN ITGA2 TGFB1 MMP9 BMP5 ITGA3 PHEX COL10A1 ITGA1 NOG MMP10 CDH11 ITGB1 AHSG CSF3 HPRT1 SERPINH1 CSF1 BGLAP FLT1 TGFBR2 ICAM1 GDF10 SMAD4 COMP ACVR1 RPLP0 VEGFA VEGFB FGFR2 NFKB1 IGF1R TNFSF11 ALPL COL1A1 SP7 DLX5 COL15A1 COL1A2 MMP2 GAPDH COL2A1 FGFR1 BMP2 MMP8 BMPR1B FN1 PDGFA SPP1 FGF2 TGFB2 SOX9 BMPR2 VDR BMPR1A FGF1 BMP1 VCAM1 SMAD5 SMAD3 B2M TNF TGFBR1 TGFB3 CSF2 CTSK SMAD2 COL3A1 CD36 TWIST1 BMP6 EGFR ITGAM BMP7
